Paper: PMC7054130
Source: Rummagene, which extracts columns of genes from supplementary tables. Genes are given as human symbols even where the study used another organism, and not in the table's order.

Column: v1.xml-Table_2-Gene_symbol
Genes (6): ATM, BRCA2, BRIP1, MUTYH, PALB2, RAD51D
